Paper: PMC4326598
Source: Rummagene, which extracts columns of genes from supplementary tables. Genes are given as human symbols even where the study used another organism, and not in the table's order.

Column: v1.xml-Table_1-Gene_ID
Genes (21): ALDH5A1, ATF1, ATP6V1C1, CAV1, COL18A1, DGCR8, DROSHA, E2F2, IGF2, IL1R1, KRAS, MDM4, RPS6KA3, RRM2B, SMAD3, SPP1, SSTR1, TLR4, TNFRSF10D, UGT2A3, WNT11

Column: v1.xml-Table_2a-Gene
Genes (18): ALYREF, ARSJ, BASP1, CUL4A, DDX17, ELAVL3, FABP7, GIGYF1, HMGA1, HS2ST1, MAP4K4, MMP11, NT5C2, RND3, SLC2A12, SNCA, SOX4, UGT2B15

Column: v1.xml-Table_2b-Gene
Genes (20): AGPS, ALPK1, BCKDHB, CACNB2, EIF3A, ESRRA, FGFR2, HMGA1, IDO2, IL18, INPP5B, MAD2L1, MTFMT, PPP1R14B, PSPH, RAB29, TLX3, VHL, ZNF28, ZNF665

Column: v1.xml-Table_4-a_Known_SNPs_top_10_in_the_list_shown_in_Supplementary_Table_6a_ranked_by_P-value
Genes (5): BIRC5, E2F2, FLT1, GNAS, SKIL
